Paper: PMC13602248 (part 2 of 2)
Source: Rummagene, which extracts columns of genes from supplementary tables. Genes are given as human symbols even where the study used another organism, and not in the table's order.

Column: mmc2.xlsx-Table_S8-Unnamed_2
Genes (1559): A2M, AARS1, ABAT, ABCA1, ABCA5, ABCB5, ABCB6, ABCC4, ABCD3, ABCG2, ABCG5, ABHD4, ABL1, ABL2, ACAA1, ACADS, ACADSB, ACKR3, ACLY, ACO2, ACSL1, ACTN1, ACTR2, ACTR3, ACVR1, ACY1, ADA, ADAM17, ADGRA3, ADGRD1, ADGRE1, ADGRF4, ADGRG2, ADGRG4, ADGRG6, ADGRL1, ADGRL2, ADO, ADORA2A, ADORA2B, ADRB2, ADSL, ADSS2, AFF1, AGO1, AGO2, AGTR1, AHRR, AIFM1, AIM2, AIRE, AK2, AK3, AKAP9, AKR1A1, AKR1C3, AKR7A2, AKT1S1, AKTIP, ALAD, ALDH1A1, ALDH2, ALDH3B1, ALDH9A1, ALMS1, ALX1, AMBP, AMDHD2, ANAPC5, ANKRD37, ANKZF1, ANP32E, ANPEP, ANXA7, AOC3, AP2A2, APOA1, APOA2, APOC3, APOH, APOO, APPBP2, AQP12A, AR, ARAP1, ARF1, ARF4, ARFIP2, ARFRP1, ARG2, ARHGAP35, ARHGDIB, ARHGEF11, ARHGEF6, ARHGEF7, ARL3, ARL4C, ARNT, ARPC1A, ARPC2, ARPC4, ARRB1, ARX, ASCC3, ASCL4, ASPH, ASPM, ASRGL1, ASS1, ATF6, ATG16L1, ATG4A, ATG4B, ATG4D, ATG5, ATG7, ATM, ATOX1, ATP1B1, ATP2C1, ATP5F1A, ATP5F1B, ATP5F1D, ATP5MC1, ATP5PB, ATP5PD, ATP5PO, ATP6AP1, ATP6V0A1, ATP6V0C, ATP6V1A, ATP7A, ATRX, AURKAIP1, AXIN1, B3GAT3, B4GALT3, B4GALT4, BACE1, BACH1, BAG3, BAK1, BARX1, BAX, BAZ1B, BCAR1, BCCIP, BCKDHA, BCL10, BCL2L1, BCL6, BCL6B, BCL7B, BCL9, BCLAF1, BCR, BECN1, BHMT, BIRC2, BIRC5, BLTP2, BMAL1, BMAL2, BMI1, BMPR1A, BNIP1, BNIP2, BNIPL, BOLA1, BRAF, BRCA1, BRCA2, BRD3, BRD8, BRPF3, BTG2, BTG3, BUB1B, BUB3, BUD13, BUD31, C1QBP, C2, C3, C5, CACNA1C, CAD, CALCOCO2, CALM1, CALM3, CALR, CAMLG, CANT1, CAPG, CAPN1, CAPNS1, CARD10, CARD9, CASD1, CASP10, CASP2, CASP3, CASP4, CASP6, CAT, CAV1, CAVIN1, CBFB, CBLB, CBLC, CBX6, CCL20, CCL4, CCN2, CCND2, CCND3, CCNE2, CCNF, CCRL2, CCT8, CD14, CD1C, CD24, CD320, CD44, CD46, CD55, CD59, CD81, CD83, CDC25A, CDC25B, CDC25C, CDC37, CDC42SE1, CDC45, CDCA7L, CDH1, CDH11, CDK1, CDK10, CDK16, CDK17, CDK2, CDK5, CDK7, CDK9, CDKL4, CDKN1A, CDKN2B, CDX1, CDX2, CEACAM1, CEBPA, CELSR3, CEP72, CERS2, CERS3, CERS4, CES1, CFB, CFD, CFTR, CHAF1B, CHKB, CHMP2A, CHRAC1, CHRM3, CIAPIN1, CIITA, CIT, CLCN3, CLK3, CLN3, CLOCK, CMAS, CNOT7, COBL, COG7, COL13A1, COPA, COPS2, COPS5, COPZ1, COQ3, COX4I1, COX6B2, CPD, CPE, CPNE3, CPT1A, CPT2, CRABP1, CRABP2, CRAT, CREB3, CREBBP, CROT, CRY1, CSF3, CSNK1A1, CSNK1G2, CSNK1G3, CSNK2A2, CTBP2, CTCF, CTCFL, CTNNA1, CTNNAL1, CTNNBIP1, CTNND1, CTPS1, CTRB1, CTRB2, CTSB, CTSK, CXCL12, CYB5B, CYC1, CYCS, CYP1A1, CYP1B1, CYP24A1, CYP27B1, CYP3A5, CYP51A1, CYTH1, DAPK1, DAPK3, DARS1, DBI, DCLRE1B, DCP1A, DCTN6, DCUN1D4, DDAH2, DDIT4, DDR1, DDX42, DDX5, DECR1, DGKA, DGKH, DGKZ, DHCR24, DHCR7, DHFR, DHH, DHRS4, DHRS7, DHX29, DHX8, DICER1, DIXDC1, DKK1, DLAT, DLG5, DLX3, DMAC2L, DMRTB1, DNAJB1, DNAJB12, DNAJB6, DNAJC17, DNM1, DNM1L, DNMT3L, DNTTIP2, DRAP1, DROSHA, DTX1, DTX2, DTX3L, DUSP22, DUSP3, DUSP6, DUSP9, DUT, DVL2, DVL3, E2F5, EBNA1BP2, EBP, ECHS1, EDNRB, EEF1D, EFCAB14, EFNB2, EGF, EGFR, EGLN2, EHHADH, EIF2AK3, EIF2B2, EIF2B5, EIF2S2, EIF4B, EIF4E, EIF4EBP1, EIF6, ELF3, ELF4, ELK1, ELK3, ELOA, EMD, EML3, ENDOG, ENO1, ENOSF1, EP400, EPB41L4B, EPC1, EPDR1, EPHA3, EPHA6, EPHB2, EPHB4, EPHX2, EPO, EPOR, EPRS1, ERBB2, ERBB4, ERCC4, ERCC5, ERF, ERG, ERGIC2, ERN1, ERO1A, ERRFI1, ESR2, ESRRA, ETFA, ETNK1, ETS1, ETS2, EWSR1, EXO1, EXOC3, EXOSC8, EXT2, EZH2, F10, F12, F2, F2R, FABP1, FABP4, FABP6, FADS2, FAM120A, FAM20B, FAM3C, FANCA, FANCL, FAS, FASN, FAT1, FAT4, FAU, FBXO21, FBXO5, FBXW11, FCGR2A, FDFT1, FDX2, FDXR, FER, FERD3L, FGB, FGF2, FGF9, FGFR4, FGFRL1, FH, FHL2, FIS1, FKBP1A, FKBP3, FKBP5, FLT3, FLT4, FN1, FOLR1, FOSL2, FOXA1, FOXO1, FOXO3, FOXQ1, FOXR1, FRAT1, FRS2, FTL, FURIN, FZD6, FZD8, G2E3, G3BP2, G6PD, GAA, GABARAPL1, GABRB3, GABRG1, GAK, GALNS, GALT, GAMT, GART, GAS6, GATA1, GATA3, GATA6, GATAD2A, GATAD2B, GCA, GCAT, GDI1, GDPD5, GFPT1, GFPT2, GFRA1, GGCT, GGCX, GGT1, GHR, GJA1, GK, GLA, GLRX, GLUD1, GM2A, GMNN, GNA11, GNA12, GNA13, GNA15, GNAI3, GNAQ, GNAS, GNAZ, GNB1, GNB2, GNE, GNG5, GNGT2, GPC1, GPER1, GPR119, GPR141, GPR142, GPR150, GPR153, GPR158, GPR160, GPR174, GPR176, GPR26, GPR34, GPR55, GPR61, GPR62, GPR65, GPR82, GPR87, GPRC5B, GPRC5C, GPX1, GPX3, GPX4, GPX7, GRB7, GREB1, GRHL3, GRIN3A, GRN, GRPR, GSAP, GSC, GSK3A, GSS, GSTM1, GSTP1, GSTZ1, GTF2A1, GTF2F2, GTF2H2, GTF2H3, GYS1, H2AC16, H2AC6, H2AZ2, HADH, HADHA, HAGH, HAL, HBP1, HCAR1, HCFC1, HDAC10, HDAC11, HDAC2, HDAC6, HDAC7, HDAC8, HDGFL3, HEBP1, HEXB, HHEX, HIF1A, HIF1AN, HIPK1, HLA-DQB1, HLA-DRB5, HMBOX1, HMG20B, HMGA1, HMGB2, HMGB3, HMGCR, HMGCS1, HNF4A, HNF4G, HOMER2, HOPX, HOXA10, HOXA9, HOXB4, HOXB7, HPD, HPN, HS2ST1, HSBP1, HSF2, HSF5, HSPA14, HSPA1A, HSPA1B, HSPA4, HSPA8, HSPB1, HSPE1, HSPG2, HYAL2, HYOU1, IARS1, ICAM1, ICAM3, ID1, ID4, IDH1, IFNGR2, IGF1R, IGF2, IGF2BP1, IGF2BP3, IGFBP4, IGFBP6, IGFBP7, IKBKG, IKZF1, IKZF5, IL10, IL11, IL12B, IL13RA2, IL18, IL18RAP, IL1B, IL27, IL2RA, IL6, IL6R, IL6ST, ILF3, ILK, IMPA1, IMPDH1, INPP5D, INPPL1, INS, IP6K2, IPO4, IQGAP1, IRAK2, IRAK4, IRF2, ITCH, ITGA1, ITGB2, ITGB3, ITGB5, ITPKA, ITPR2, ITPR3, JADE1, JADE3, JAK1, JOSD1, KARS1, KAT2B, KAT6A, KAT6B, KCNMA1, KCNQ1, KDM4B, KDM5A, KDR, KEAP1, KHDRBS1, KIF20A, KIF21B, KIF5B, KIFBP, KIN, KITLG, KLF2, KLF4, KLF5, KLF7, KLHDC9, KLHL9, KLRC1, KMT2A, KMT2C, KRABD4, KRT19, KRT8, KSR2, L1CAM, L3MBTL4, LAMB1, LANCL1, LARS1, LBR, LDHA, LGALS2, LGR5, LIAS, LIF, LIG3, LIPA, LIPI, LIPT1, LMAN1, LMNA, LMO4, LNPEP, LOXL1, LPAR3, LPAR5, LPL, LPXN, LRP4, LRRC18, LRRK2, LRSAM1, LSP1, LTA4H, LYRM1, LYZ, LZIC, M6PR, MAFG, MAML1, MAMLD1, MAP2K3, MAP3K1, MAP3K10, MAP3K11, MAP3K14, MAP3K7, MAPK14, MAPK7, MAPK9, MAS1L, MAST4, MAT2A, MB, MBNL2, MCCC1, MCCC2, MCHR2, MCM8, MDM2, MDM4, ME1, ME2, ME3, MECP2, MED12L, MED21, MED26, MED4, MED6, MEF2A, MEGF9, MEIS2, MEOX2, MERTK, MESP1, METAP2, METRN, METTL1, METTL14, METTL4, MFHAS1, MGAT4A, MGMT, MIB1, MKNK2, MLLT11, MLLT3, MLXIP, MMUT, MNAT1, MOK, MPDZ, MPHOSPH9, MPP2, MPP7, MRGPRF, MRGPRX1, MRPL19, MSH5, MSRB1, MSX2, MTA1, MTA3, MTERF3, MTF2, MXD4, MXI1, MYB, MYBL2, MYCL, MYD88, MYL6, MYL6B, MYLIP, MYLK2, MYNN, NAB2, NAE1, NAGA, NAGK, NAGPA, NAIP, NAMPT, NANOG, NAT10, NCF2, NDUFA13, NDUFA2, NDUFA3, NDUFA5, NDUFA7, NDUFA8, NDUFA9, NDUFAF4, NDUFB3, NDUFB6, NDUFB7, NDUFB8, NDUFS1, NDUFS2, NDUFS4, NDUFV1, NECTIN2, NEDD4, NEK2, NEU1, NF1, NFATC2, NFATC3, NFIC, NFKB1, NFKB2, NFKBIA, NFKBIB, NID1, NIFK, NIPSNAP1, NISCH, NKX2-1, NME7, NME9, NMNAT2, NOD2, NOS3, NOSIP, NOTCH2NLA, NOX1, NPBWR1, NPC1, NPEPPS, NPTN, NPY1R, NQO1, NR0B2, NR1D2, NR1H3, NR2C1, NR2F6, NR3C1, NR4A2, NRBF2, NRBP1, NRP1, NSD1, NSD2, NSDHL, NSF, NTAN1, NUCKS1, NUDT5, NUDT6, NUMB, OAS1, OAZ1, OAZ2, ODC1, OPA1, OR10Z1, ORC1, ORM1, OSGEP, OSMR, OSR2, OVCA2, OXER1, OXGR1, OXTR, P2RX4, P2RY2, P2RY6, P4HA1, P4HTM, PAF1, PAK2, PAK4, PAK5, PAM, PAN2, PANK2, PAPOLA, PAPSS1, PAPSS2, PAQR8, PARG, PARN, PARP10, PAX5, PBRM1, PCGF1, PCGF3, PCK1, PCK2, PCNA, PCSK7, PDGFRA, PDHA1, PDHX, PDIA4, PDIA5, PDLIM4, PDPK1, PDX1, PEBP1, PEX13, PFAS, PGAM1, PGBD1, PGD, PGF, PGK1, PGM1, PHACTR1, PHF19, PHF2, PHKB, PHKG2, PHLPP1, PHLPP2, PHTF1, PHYH, PIAS1, PIAS2, PIGA, PIK3CA, PIK3R1, PIK3R3, PIM1, PIPOX, PITPNA, PKD1, PKIA, PKM, PLA2G12B, PLA2G4A, PLAAT4, PLAGL1, PLAT, PLAUR, PLCG2, PLEKHJ1, PLP2, PLPP3, PLXNB2, PMAIP1, PML, PNLDC1, PNP, POLA1, POLA2, POLB, POLE3, POLG, POLR1C, POLR2A, POLR2C, POLR2D, POLR2H, POLR3B, POLR3D, POLR3E, PON2, PON3, POT1, POU2F2, POU5F1, POU5F2, PPARGC1B, PPM1B, PPM1L, PPP1R13B, PPP2R2C, PPP3CC, PPP3R1, PPP4R1, PPT1, PQBP1, PRAF2, PRCP, PRDM4, PRDX2, PRDX5, PREB, PRKACA, PRKAG1, PRKAG3, PRKAR1A, PRKAR1B, PRKAR2B, PRKCA, PRKCE, PRKCQ, PRKCZ, PRMT1, PROKR1, PROX1, PRSS23, PRSS3, PSAP, PSEN1, PSEN2, PSMA1, PSMA3, PSMA7, PSMB1, PSMB2, PSMB7, PSMB9, PSMD1, PSMD3, PSMD4, PSMD5, PSMD8, PSME1, PSME2, PSMF1, PSRC1, PTDSS1, PTGER4, PTGS2, PTHLH, PTK2, PTK2B, PTMS, PTP4A1, PTP4A3, PTPN11, PTPN5, PTPN6, PTPRG, PTPRK, PTS, PURA, PVR, PYCR3, PYGO1, QDPR, QPCT, QRFPR, RAB11A, RAB23, RAB27A, RAB3GAP1, RAB4A, RAB5B, RAB7A, RAC1, RAC3, RAD50, RAD54L, RAD9A, RAF1, RALA, RAMP1, RAN, RANBP9, RARB, RARG, RASA1, RASD1, RASSF2, RBBP7, RBCK1, RBL2, RBM15, RBM15B, RBMX, RBP1, RBX1, RCCD1, RDH11, RELB, RELN, RETSAT, RFC1, RFK, RFNG, RFX5, RFX6, RFXANK, RGS18, RGS19, RGS4, RHOB, RHOBTB1, RHOD, RICTOR, RIOK2, RIOK3, RIPK4, RNF11, RNF123, RNF125, RNF138, RNF14, RNF145, RNF5, RNGTT, RNH1, RNPS1, ROCK1, ROCK2, RPA2, RPA3, RPL39L, RPN1, RPS10, RPS13, RPS14, RPS19, RPS3, RPS3A, RPS6KA2, RPS6KA4, RPS6KB1, RPS6KL1, RRAGA, RRM2, RUNX1, RUVBL1, RUVBL2, RXRB, RXRG, RYBP, S1PR3, SACM1L, SAFB, SALL4, SAP18, SAR1B, SATB1, SATB2, SBNO1, SC5D, SCAP, SCARB1, SCCPDH, SCUBE1, SDF2L1, SDHA, SEC24C, SEC24D, SENP6, SEPHS2, SERPINA1, SERPINA5, SERPINA6, SERPINC1, SERPINH1, SERTAD3, SF3B1, SGK1, SGPL1, SHANK3, SHC1, SHC4, SIAH1, SIK2, SIK3, SIN3A, SIRT1, SIRT5, SIRT6, SKP1, SLC16A2, SLC16A3, SLC16A5, SLC1A1, SLC1A5, SLC1A6, SLC25A12, SLC25A14, SLC25A20, SLC25A22, SLC25A32, SLC29A2, SLC2A1, SLC30A2, SLC30A8, SLC35A1, SLC35F2, SLC36A1, SLC38A1, SLC38A2, SLC39A8, SLC3A1, SLC3A2, SLC52A2, SLC5A6, SLC67A1, SLC6A8, SLC9A1, SLK, SMAD3, SMAD5, SMARCA2, SMARCAD1, SMOX, SMS, SMURF1, SNAPC1, SNRPA, SNX11, SNX13, SOAT1, SOAT2, SOCS2, SOCS5, SOD1, SORD, SORT1, SOS1, SOS2, SP110, SP140, SP3, SPEG, SPHK1, SPHK2, SPIB, SPP1, SPR, SPRY4, SPTLC1, SPTLC2, SRC, SREBF2, SRP14, SRPRB, SSX2, ST14, STAM2, STAT1, STAT3, STAT4, STIL, STK11, STK17A, STK24, STK36, STRN4, STX4, SUCLG1, SUFU, SULT2B1, SUOX, SUPT16H, SUPT5H, SUPV3L1, SUV39H1, SUZ12, SYF2, SYNGR3, TAAR1, TAAR9, TAB3, TAF12, TAF13, TAF15, TAF8, TANK, TAP1, TARBP1, TARDBP, TARS1, TATDN2, TBC1D2B, TBC1D9B, TBPL1, TBX3, TCF3, TCF7L1, TCIRG1, TCTN1, TEAD1, TEAD2, TEAD4, TERF1, TESK1, TF, TFAP2A, TFAP4, TFCP2, TFE3, TFF2, TGFA, TGFB1, TGFBR1, TGFBR2, TGFBR3, TGIF2LY, TGM2, THAP11, THBS1, TIMP3, TIMP4, TINF2, TIRAP, TKT, TLCD3A, TLE3, TLR5, TLR7, TLR9, TM7SF2, TMED10, TMED7, TMED9, TMEM11, TMEM131L, TNFAIP1, TNFAIP3, TNFRSF10A, TNFRSF10B, TNFRSF13C, TNFRSF14, TNFRSF18, TNFRSF19, TNFRSF1A, TNFSF10, TNFSF13, TNFSF13B, TNFSF15, TNIK, TNIP1, TNPO3, TOMM40, TOP1, TOP2A, TOPBP1, TP53BP1, TP53BP2, TP53RK, TPD52L3, TPMT, TPRKB, TRA2B, TRADD, TRAF4, TRAF5, TRAF6, TRERF1, TRIM13, TRIM16, TRIO, TRIP13, TRPM2, TSG101, TST, TTR, TUBA1A, TWIST2, TXNDC9, TXNIP, TXNRD3, TYRO3, UBA52, UBAC2, UBC, UBE2E3, UBE2J1, UBE2K, UBE2N, UBE2V1, UBE2Z, UBE3C, UBL5, UBP1, UBQLN2, UBR7, UBTF, UCHL1, UCK2, UGP2, UGT1A6, UGT2B28, UIMC1, ULK1, UNC5D, UNG, UQCR11, UQCRB, UQCRC1, UROD, USP1, USP15, USP32, USP7, UTP18, VAMP7, VAPA, VAT1, VCF1, VCP, VDR, VEGFB, VEGFD, VIPR1, VN1R2, VPS8, VRK3, VTI1A, WDR6, WFDC2, WFS1, WNT11, WNT9A, WNT9B, WWTR1, XIAP, XK, XPC, XPNPEP3, XPR1, XRCC5, YAP1, YARS1, YTHDF1, YWHAH, ZBED1, ZBTB20, ZBTB25, ZBTB41, ZBTB45, ZBTB49, ZFP3, ZFP36L1, ZIC2, ZIM3, ZKSCAN2, ZMIZ1, ZMYND11, ZNF112, ZNF133, ZNF140, ZNF169, ZNF200, ZNF202, ZNF219, ZNF232, ZNF266, ZNF267, ZNF268, ZNF274, ZNF281, ZNF317, ZNF32, ZNF324, ZNF333, ZNF385B, ZNF433, ZNF462, ZNF490, ZNF496, ZNF517, ZNF519, ZNF521, ZNF524, ZNF543, ZNF546, ZNF554, ZNF559, ZNF561, ZNF576, ZNF582, ZNF583, ZNF586, ZNF589, ZNF597, ZNF599, ZNF611, ZNF621, ZNF623, ZNF624, ZNF626, ZNF653, ZNF658, ZNF662, ZNF677, ZNF678, ZNF692, ZNF707, ZNF717, ZNF74, ZNF764, ZNF77, ZNF785, ZNF786, ZNF792, ZNF805, ZNF92, ZRSR2, ZSCAN32

Column: mmc2.xlsx-Table_S10-Table_S10_A_total_of_114_candidate_efficacy_targets_of_daphnetin_identified_based_on_metabolomics_analysis
Genes (191): AADAT, AANAT, AASDHPPT, AASS, ACHE, ACOT1, ACOT2, ACOT4, ACOT6, ACOT7, ACOT8, ACY1, ADPRH, AFMID, AGXT2, ALAS1, ALAS2, ALDH18A1, ALDH1A3, ALDH1B1, ALDH2, ALDH3A1, ALDH3A2, ALDH4A1, ALDH7A1, ALDH9A1, AMT, ANPEP, ARG1, ARG2, ART1, ART3, ART4, ART5, ASL, ASNS, ASS1, BAAT, BCHE, BLVRA, BLVRB, BTD, CEL, CHAT, CHDH, CHKA, CHKB, CKB, CKM, CKMT1A, CKMT1B, CKMT2, CMPK1, CNDP1, CP, CTH, DAO, DBH, DDAH1, DDAH2, DDC, DHPS, DPEP1, DPEP2, DPEP3, EARS2, EPRS1, EPX, FAAH2, FASN, FPGS, FTCD, FTH1, FTMT, GAD1, GAD2, GAMT, GATM, GCAT, GCLC, GCLM, GDA, GGT1, GGT5, GGT7, GGTLC2, GLDC, GLS, GLS2, GLUD1, GLUD2, GLUL, GLYAT, GNMT, GOT1, GOT2, GPT, GPT2, GRHPR, GSS, HMOX1, HMOX2, HPD, HPRT1, HSD3B1, HSD3B2, INMT, KARS1, KLK1, KLK2, KMO, KYAT1, KYNU, LDHA, LDHAL6A, LDHAL6B, LDHB, LDHC, LIPA, LOC102724197, LPO, MAOA, MAOB, MOXD1, MPO, NAA10, NAGS, NME1, NME2, NME3, NME4, NME5, NME6, NME7, NOS1, NOS2, NOS3, NT5C, NT5C1A, NT5C1B, NT5C2, NT5C3A, NT5E, NT5M, OAT, ODC1, OLAH, OPLAH, OTC, P4HA1, P4HA2, P4HA3, P4HB, PEPB, PEPE, PHOSPHO1, PIPOX, PKLR, PKM, PLD1, PLD2, POR, PPT1, PPT2, PRDX6, PYCR1, PYCR2, PYCR3, RARS1, RARS2, RPUSD4, RRM1, RRM2, RRM2B, SARDH, SAT1, SAT2, SGPL1, SHMT1, SHMT2, SIRT6, SLC27A2, STS, SULT1E1, SULT2A1, SULT2B1, TARS1, TARS2, TPO, TYR, XDH

Column: mmc2.xlsx-Table_S10-Unnamed_1
Genes (235): AADAT, AASDHPPT, ACHE, ACLY, ACO1, ACO2, ACOT1, ACOT2, ACOT4, ACOT6, ACOT7, ACOT8, ACSL1, ACSL3, ACSL4, ACSL5, ACSL6, ACY1, AGXT, AGXT2, ALAS1, ALAS2, ALDH18A1, ALDH1A3, ALDH1B1, ALDH2, ALDH3A1, ALDH3A2, ALDH3B1, ALDH3B2, ALDH4A1, ALDH5A1, ALDH7A1, ALDH9A1, ALOX12, ALOX15, ALOX15B, ALOX5, AMT, ANPEP, AOC2, AOC3, AOX1, APRT, ARG1, ARG2, ASMT, ASNS, ASPH, ASS1, BAAT, BCAT1, BCAT2, BCHE, BCKDHA, BCKDHB, BHMT, BHMT2, CBS, CHAT, CHDH, CHKA, CHKB, CLC, CLCF1, CLYBL, COMT, CS, CYP19A1, CYP1A1, CYP1A2, CYP1B1, CYP2A13, CYP2A6, CYP2A7, CYP2B6, CYP2C18, CYP2C8, CYP2C9, CYP2D6, CYP2E1, CYP2F1, CYP2J2, CYP2S1, CYP3A4, CYP3A43, CYP3A5, CYP3A7, CYP4A11, CYP4A22, CYP4B1, CYP4F11, CYP4F12, CYP4F8, CYP4X1, CYP4Z1, DAO, DDAH1, DDAH2, DMGDH, DPEP1, DPEP2, DPEP3, DPYD, EARS2, EPRS1, FAAH2, FASN, FPGS, FTCD, GAD1, GAD2, GATM, GCAT, GCLC, GCLM, GGCT, GGT1, GGT5, GGT7, GGTLC2, GLDC, GLS, GLS2, GLUD1, GLUD2, GLUL, GLYAT, GNMT, GOT1, GOT2, GPT, GPT2, GSS, HIF1AN, HPRT1, IDH1, IDH2, IDH3A, IDH3B, IDH3G, KAT5, KAT6A, KAT6B, KLK1, KLK2, KYAT1, LCAT, LGALS13, LOC102724197, LYPLA1, LYPLA2, MTAP, NAA10, NAGS, NOS1, NOS2, NOS3, NT5C, NT5C1A, NT5C1B, NT5C2, NT5C3A, NT5E, NT5M, OAT, ODC1, OLAH, OPLAH, OTC, OXCT1, OXCT2, PAFAH1B1, PAFAH1B2, PAFAH1B3, PAFAH2, PDPR, PEPB, PEPE, PFKFB1, PFKFB2, PHOSPHO1, PHYH, PIPOX, PLA2G10, PLA2G12A, PLA2G12B, PLA2G15, PLA2G1B, PLA2G2A, PLA2G2D, PLA2G2E, PLA2G2F, PLA2G3, PLA2G4A, PLA2G4C, PLA2G4D, PLA2G4E, PLA2G4F, PLA2G5, PLA2G6, PLA2G7, PLD1, PLD2, PNPLA3, PPT1, PPT2, PSPH, PTGS1, PTGS2, RPUSD4, SARDH, SARS2, SAT1, SAT2, SDHA, SDHB, SDHC, SDHD, SDS, SHMT1, SHMT2, SLC27A2, SMS, SPTLC1, SPTLC2, SRM, SUCLA2, SUCLG1, SUCLG2, TYMP, UPP1, UPP2, VARS1, VARS2

Column: mmc2.xlsx-Table_S10-Unnamed_2
Genes (106): AADAT, AASDHPPT, ACHE, ACOT1, ACOT2, ACOT4, ACOT6, ACOT7, ACOT8, ACY1, AGXT2, ALAS1, ALAS2, ALDH18A1, ALDH1A3, ALDH1B1, ALDH2, ALDH3A1, ALDH3A2, ALDH4A1, ALDH7A1, ALDH9A1, AMT, ANPEP, ARG1, ARG2, ASNS, ASS1, BAAT, BCHE, CHAT, CHDH, CHKA, CHKB, DAO, DDAH1, DDAH2, DPEP1, DPEP2, DPEP3, EARS2, EPRS1, FAAH2, FASN, FPGS, FTCD, GAD1, GAD2, GATM, GCAT, GCLC, GCLM, GGT1, GGT5, GGT7, GGTLC2, GLDC, GLS, GLS2, GLUD1, GLUD2, GLUL, GLYAT, GNMT, GOT1, GOT2, GPT, GPT2, GSS, HPRT1, KLK1, KLK2, KYAT1, LOC102724197, NAA10, NAGS, NOS1, NOS2, NOS3, NT5C, NT5C1A, NT5C1B, NT5C2, NT5C3A, NT5E, NT5M, OAT, ODC1, OLAH, OPLAH, OTC, PEPB, PEPE, PHOSPHO1, PIPOX, PLD1, PLD2, PPT1, PPT2, RPUSD4, SARDH, SAT1, SAT2, SHMT1, SHMT2, SLC27A2
